Paper: PMC8008950
Source: Rummagene, which extracts columns of genes from supplementary tables. Genes are given as human symbols even where the study used another organism, and not in the table's order.

Column: LSA-2020-00997_TableS3.xlsx-Sheet1-Transcription_Regulator
Genes (6): FOXM1, STAT3, HIF1A, DDIT3, TFAP2C, KLF11

Column: LSA-2020-00997_TableS2.xlsx-Sheet1-Upstream_Regulator
Genes (487): NR0B2, PSMB11, CD40, ACSS2, RIPK2, RETN, CBLB, IL3, ZBTB16, FASN, MAP4K4, TSC2, CAT, HGF, DNASE2, TRPV4, TLR9, SLC30A7, MYCN, MAPKAPK2, IL1B, LAMA5, SMAD7, METRNL, SURF1, PITX2, NGFR, ONECUT1, SENP1, RORA, HUWE1, CCNC, FABP1, F2R, ABCC8, RBL1, CCND1, CORT, SP110, ASCL1, MAPK14, TYROBP, SFRP1, IL13, TGM2, FGF21, TGFA, KDM5A, TG, SREBF1, HIRA, SUV39H1, TOPBP1, CRTC1, TLR8, FZD9, ELK1, USF2, ITGA5, SYVN1, BAX, THBS4, RIGI, NFYA, BID, SAMSN1, ARNT2, IL2, TNK1, SREBF2, SERTAD2, SELENOS, CCL5, TICAM1, C5, IFNAR1, S100A9, KLF11, HOXA3, KCNJ11, ELL2, SIM1, TWIST2, ZNF106, SAT1, RBM5, GNE, DDIT3, CDK19, UCP1, NOD2, GHRL, CYB5R4, HEY2, RPTOR, FGF10, CCL11, ACTB, YBX1, DDR1, PHF1, TERF2IP, RABL6, VDR, CSF1, CD28, CTCF, PNN, NRF1, TAC1, PSEN1, PRKD1, FOS, MITF, TGFB1, INSIG2, ZMPSTE24, ACOX1, LDHB, PPARGC1B, IL10, PPP1R15B, CSF1R, NRG4, CGAS, CLCN5, NTRK2, FGF2, TAF4, TLR4, CAMP, IL1A, EGF, MYBL2, SMO, IFNA2, STAT3, NCR2, RICTOR, EBF1, HDAC4, TFRC, NREP, ATF6, CARM1, STAR, CSF2, PLIN5, MLX, TREX1, IL6R, IL15, IFNA4, MEN1, SMYD1, ERBB4, LTBR, PTGS2, MBTPS1, ESRRA, PIM1, CD14, IRF8, PRL, MRTFA, RBL2, IL17F, HIF1A, ABCB4, ZNF281, SPIB, RIPK1, FOXA3, USP18, H2AX, SEMA7A, ILK, ALDH2, CEBPE, FFAR3, CTNNB1, PPP2CA, ITGA6, IKBKE, RNF31, ASXL2, SH3TC2, JAK1, PIN1, FOSL1, PTPN6, FOXO1, TRIB3, HAND1, IFI16, JAK2, SRC, PRKCD, HRG, CCL2, PLCE1, IL10RA, IRF1, PPARGC1A, ELAVL1, LGR5, PPARD, NT5E, FOXF2, FOXL2, F2, VCAN, IL24, MEDAG, C2CD5, ERFE, SPP1, CIDEC, MAPK9, CHUK, SRA1, MAP3K1, ADA, MGP, PGF, STAT4, CFB, TRPS1, MAFB, EDNRA, NR1I2, ZFP36, OLR1, MLXIPL, CASR, SCARB1, AKT1, NR3C2, IRF5, FST, F3, ADRB3, ORMDL3, FMO3, NRG1, C5AR1, GLIS2, CAB39L, EFNA2, MED14, EGFR, UBD, HAND2, CLPP, USP22, OSM, PAF1, TNF, FASLG, NFE2L2, MXI1, SLC29A1, LIF, MAPK8, IGF1, PIK3R1, IL21, HES3, MAML1, RPL22, SOCS1, CEBPB, THBS1, PRPF19, STAT2, NR4A1, SCGB3A2, VEGFA, FANCC, SLPI, ATF4, TLR7, NGF, NRIP1, PCK1, PTGER2, MMP1, CBL, IKBKB, PCYT2, STAT1, CCN5, STK11, NCOA2, PNPT1, APP, IFNK, CCR5, IRF3, CEBPA, EGR1, HNF1B, HNF4A, SCD, ESR1, SPTLC2, ID1, SCAP, SFTPA1, SIRT6, EFNA1, CREB1, IL33, PON1, JUN, STING1, CD40LG, GAS2L3, PARP2, FN1, TRAF6, TFE3, HOXA11, SFTPD, EIF2AK2, CHEK2, CYP2E1, APOA1, ADAM17, MAVS, IFNL1, WDR5, CPT1C, PLA2R1, FGFR1, NFKBIA, EHHADH, GATA4, ACKR2, ANGPT2, IL5, MYOC, ERBB2, KLF15, IFNB1, PNPLA2, SSB, NFKB1, CTSG, IL6, SPI1, MYC, EPO, PIK3CA, IL1RN, EWSR1, NCSTN, MET, TRAF3IP2, SELPLG, PLAGL1, MRTFB, SRSF2, TP63, PIAS1, SRF, IKZF2, PRKCA, FOXM1, IL27RA, DICER1, TUG1, ROR1, KRAS, TNFSF12, ASXL1, FBXW7, MAP3K14, LGALS3, IFNG, NR1I3, DNAJB6, HBB, PDCD1, KDM5B, PLK1, PTPN11, MTPN, FLT3LG, EIF2S1, VIPR1, IL7, MYD88, IKBKG, HEY1, IL17RA, GAST, CREBZF, NSUN6, HDAC5, TSLP, SLC5A5, INSIG1, PPARG, PLG, AGT, RETNLB, E2F3, TNFSF11, ADM2, CD2, IL11RA, TLR3, ALB, PRKAR2B, ST8SIA1, REL, FGF7, CD38, ENPP2, ECSIT, MED13, IFNE, LIN9, ICOS, HRAS, EIF2AK4, CD36, MAP2K3, BCL2L12, LLGL2, MAP3K7, SMAD2, MTOR, COMMD1, IGF1R, IL4, BRD4, RELA, IL9, IRF7, TFAM, CD44, SPINT2, NOTCH4, PECAM1, SIRT1, ROCK2, IFNGR1, HCAR2, SP1, FOXA1, APOE, LHX1, MAF, AREG, NCOA3, IL18, INSR, FLCN, ETS1, PLA2G6, ANXA2, MIF, PEBP1, XBP1, THRA, RAF1, TFAP2C, MED1, MDM4, NFAT5, B4GALNT1, MMP2, TRADD, TNFRSF9, NRAS, RACK1, SP3, EIF4E, DGAT1, FHL2, IRAK4, C1QA, TNIP1, IL17A, PPARA
